Paper: PMC5687759
Source: Rummagene, which extracts columns of genes from supplementary tables. Genes are given as human symbols even where the study used another organism, and not in the table's order.

Column: pone.0187975.s008.docx-0-Gene
Caption: 26 genes were noted in TCGA or COSMIC for bone, breast, intestine, ovary, prostate, **S1 Table**  Tumors in The Cancer Genome Atlas (TCGA) and other studies in the Catalog of Somatic Mutations In Cancer (COSMIC version 78, 37) with the same copy number alterations in the 26 genes associated with lymph node-positivity in the TCGA bladder cancer cohort.(DOCX)  Click here for additional data file
Genes (26): ARPC4, C11orf96, ALX4, CREB3L1, JAGN1, CAMK1, OGG1, AATF, BRPF1, ALKBH3, ATE1, HSD17B12, MTMR14, CPNE9, DGKZ, TADA3, TTLL3, ACCSL, IL17RE, RPUSD3, EXT2, CIDEC, PHF21A, HIPK3, EPHA3, ACCS
